Paper: PMC9483895 (part 2 of 8)
Source: Rummagene, which extracts columns of genes from supplementary tables. Genes are given as human symbols even where the study used another organism, and not in the table's order.

Column: 438_2022_1954_MOESM9_ESM.xlsx-GeneSets-1814_LTR-regulated_genes_affected_by_viral_infection
Caption: Supplementary Table S5 (XLSX 6805 KB)
Genes (1797): A2ML1 A4GALT AADAT AAK1 AARS2 ABCA1 ABCB8 ABHD12B ABHD4 ABI1 ACAA1 ACAD9 ACHE ACO1 ACP6 ACSL4 ACSL5 ACTA1 ACTL6A ACTR3 ACTRT1 ACYP2 ADA ADAM10 ADAM17 ADAMTS14 ADAMTS15 ADAMTS17 ADAMTS2 ADAMTS3 ADAT2 ADD2 ADGRA3 ADGRG7 ADGRL2 ADM ADRA2B ADRA2C ADSS2 AEN AFF2 AFF3 AFG2A AGA AGFG1 AGL AGPAT4 AGTPBP1 AGTR1 AHCTF1 AHI1 AICDA AIG1 AIRE AK2 AK4 AKAP1 AKAP10 AKAP12 AKAP7 AKIRIN2 AKR1A1 AKR1D1 ALCAM ALDH1L1 ALDH3B2 ALG13 ALKBH1 ALPG ALPK2 ALPL AMIGO2 AMOT AMPD3 AMZ2 ANG ANK2 ANKRD10 ANKRD13A ANKRD28 ANKRD36C ANKRD46 ANKRD9 ANKS1B ANLN ANO1 ANO4 ANP32E ANPEP ANTXR2 ANXA1 ANXA3 AP1S1 AP1S2 AP3B2 APBB1IP APC API5 APOB APOBEC3F APOBEC3G APOBEC3H APOOL APP AQP4 AQP7 ARB2A ARFGAP3 ARFGEF1 ARHGEF10 ARHGEF26 ARHGEF37 ARHGEF5 ARID1B ARL4A ARL4C ARL8B ARPC2 ARPC3 ARPC5 ARRB1 ARRDC3 ARRDC4 ARSD ART5 ARV1 ARX ASAH2 ASB8 ASH1L ASRGL1 ATF7IP ATF7IP2 ATG10 ATG3 ATG9B ATL2 ATOSA ATP10A ATP10B ATP11B ATP11C ATP12A ATP1B1 ATP2C2 ATP8B1 ATXN1 ATXN3 ATXN7L3B AUTS2 AVL9 AXIN2 AZIN1 BACE2 BACH1 BARD1 BASP1 BAX BBX BCAR3 BCAT1 BCHE BCKDHB BCL11A BCL11B BCL7C BDNF BHLHE22 BHLHE40 BICD1 BMP2K BMP5 BMPER BMPR1A BNC1 BNC2 BOC BPNT2 BRCA1 BRD3 BRWD3 BTBD3 BTG3 BTLA BTN2A1 BUB1 BUD13 BZW1 C1GALT1 C2CD4B C2CD4C C5AR1 CA2 CA4 CA8 CAAP1 CAB39 CABLES1 CACHD1 CACNA1B CACNA2D2 CACNA2D3 CAD CADM1 CADPS2 CALN1 CAMK1G CAMK2D CANT1 CAPG CAPN12 CAPN13 CARD14 CARHSP1 CASK CASP10 CASP6 CASP8 CBLB CBR4 CBX3 CBX7 CCDC71L CCDC86 CCDC90B CCDC91 CCND2 CCNG1 CCNY CCPG1 CCS CCSAP CCZ1B CD1D CD200 CD320 CD47 CD48 CD70 CD72 CD81 CD83 CDA CDAN1 CDC42SE2 CDC50B CDCA7 CDH10 CDH11 CDH16 CDH18 CDH2 CDH26 CDH4 CDH6 CDH7 CDK20 CDK5R1 CDK8 CDKAL1 CDKL3 CDO1 CDR2 CDS1 CDV3 CELF4 CENPC CENPE CENPO CENPW CEP152 CEP63 CEP78 CEP97 CERS4 CERT1 CFL2 CFLAR CGNL1 CHAC2 CHD1 CHFR CHMP3 CHODL CHP1 CHRNA10 CHST12 CHST2 CHST9 CHSY1 CHSY3 CIDEC CILP CIMAP3 CITED2 CITED4 CKS1B CLDN10 CLEC4D CLEC6A CLINT1 CLIP1 CLK1 CLXN CMKLR1 CMTM6 CMTM7 CNBP CNGA3 CNIH4 CNNM1 CNOT10 CNOT6 CNOT6L CNP CNR1 CNST CNTN4 CNTNAP3 CNTNAP3B COBL COG2 COL12A1 COL14A1 COL22A1 COL28A1 COL4A2 COL4A6 COL5A2 COLGALT1 COPG1 COQ2 COX10 COX6C COX7C COXFA4 CPEB1 CPEB2 CPED1 CPM CPNE4 CPNE8 CPS1 CPSF6 CR1 CR1L CRIM1 CRIPTO CRISPLD1 CRLF3 CRPPA CSF2RA CSF3R CSMD3 CSNK1E CST1 CST2 CSTF2T CTAGE6 CTDSP2 CTH CTNNA1 CTNNB1 CTNND2 CTSF CTSO CTSV CUL1 CXADR CXCL14 CXXC4 CYB5A CYB5R1 CYBRD1 CYP11A1 CYP1B1 CYP2E1 CYP2F1 CYP2S1 CYYR1 DAAM1 DAB2 DAB2IP DAD1 DAGLA DAP DAPK1 DAXX DAZL DCK DCPH1 DCTD DDX18 DDX53 DDX6 DEK DENND11 DENND1B DENND2A DENND4A DENR DEPTOR DET1 DGCR2 DGCR6 DHCR24 DHCR7 DHRS2 DHRS4 DHX15 DHX34 DIAPH2 DISP1 DKK1 DKK2 DLGAP1 DLL3 DLX2 DMAP1 DMD DMRTA1 DNAH14 DNAJB5 DNAJC1 DNAJC11 DNAJC15 DNAJC19 DNAJC3 DNAL1 DNASE2 DNMT3B DNTT DOCK2 DOK5 DOK6 DPH6 DPP10 DPPA2 DPPA4 DPYSL3 DSC1 DSCAM DSEL DSG1 DUSP10 DUSP19 DUSP23 DUSP4 DUSP5 DYNC2H1 EDEM1 EDIL3 EDN1 EDN3 EDNRB EEA1 EEF2KMT EFCAB14 EFCAB7 EFEMP1 EFHD2 EFNA5 EFR3A EID3 EIF3E EIF3H EIF3K EIF4A3 EIF4EBP1 ELF2 ELL2 ELMO1 ELMOD3 EMC2 EML6 EMP1 ENDOV ENOPH1 ENPEP ENPP1 ENSA ENTPD6 ENTREP1 ENTREP2 EOMES EPHA4 EPHA5 EPHA7 EPPK1 ERBB4 ERGIC1 ERV3-1 ERVMER34-1 ESD ETS1 ETV5 ETV6 EXOSC6 EZR F11R F13A1 F2RL1 F3 FA2H FAAH2 FAM107A FAM110A FAM124A FAM151A FAM169A FAM174A FAM174B FAM20A FAM3B FAM3C FAM76B FANCL FAR1 FAR2 FARP1 FBL FBN2 FBN3 FBXL7 FBXO15 FBXO28 FBXO31 FBXO33 FBXO7 FCAR FERMT2 FEZ2 FGF10 FGF12 FGF13 FH FHIT FIG4 FLRT2 FLVCR1 FLVCR2 FN1 FN3K FNBP1L FNDC3A FOLR1 FOSL2 FOXA1 FOXD1 FOXK1 FOXP1 FRAT2 FREM1 FSIP2 FSTL5 FTH1 GABBR2 GABRB3 GABRE GADD45G GAL GALC GALK1 GALNT14 GALNT2 GALNT3 GALNT7 GAPVD1 GAR1 GAS1 GBE1 GBP1 GBP7 GCNT2 GDPD1 GFPT2 GGT1 GGT5 GHITM GHR GIMAP8 GJA1 GJA10 GJA5 GLI3 GLIS3 GNB4 GNPDA2 GOLGA4 GOLGA5 GOLM1 GOLPH3L GORASP2 GOSR1 GOT2 GP6 GPBP1 GPD1L GPD2 GPM6B GPR135 GPR160 GPR68 GPR83 GPRASP2 GPRASP3 GPRC5B GRB10 GRB14 GREM2 GRIA3 GRID2 GRIK1 GRIP1 GRM2 GRM4 GRM7 GRPR GSDMB GSTA2 GSTA3 GSTA4 GSTM3 GTPBP8 GULP1 GYPC GZMA H2BC11 H3-5 HAS2 HCN1 HDAC2 HECTD1 HECTD2 HECW1 HELB HELZ HEMK2 HENMT1 HERC6 HEY2 HGSNAT HHIPL2 HHLA2 HIF3A HINT1 HIP1 HIVEP2 HK2 HLA-DQA1 HMGB1 HMGCS1 HMGN5 HMGXB4 HNF4G HNMT HPCAL1 HPDL HPGD HPN HPS3 HS3ST1 HS3ST3A1 HS6ST1 HSBP1L1 HSD17B6 HSF2 HTR7 HUS1 HYAL4 HYCC1 HYOU1 IAH1 ID2 ID4 IDH1 IDH2 IDS IFIT2 IFITM3 IFT172 IFT70A IFT81 IGF2BP2 IGFBP3 IGFBP7 IGFL2 IGSF11 IL15 IL1RAPL1 IL33 IL34 IL36G IL6 IL6ST IL9R IMMP2L INCENP ING3 INO80 INO80D INPP4B INPP5B INPP5D INSIG2 INVS IP6K2 IPO5 IPO8 IQGAP2 IRAK1BP1 IRAK3 IRF2BP2 IRF8 IRX1 ISM1 ITFG1 ITGA6 ITGAV ITGB5 ITLN1 ITLN2 ITM2C ITPKB JADE1 JAK1 JARID2 JAZF1 KANSL1 KAZN KBTBD2 KBTBD6 KBTBD7 KCNAB1 KCND2 KCNH2 KCNIP4 KCNJ2 KCNK1 KCNK12 KCNK3 KCNK5 KCNMA1 KCNS2 KCNT2 KCTD3 KCTD6 KCTD7 KDM1B KDM3A KDM4E KDR KHDRBS3 KIF16B KIF20B KIF21A KIF26B KIF5B KIF9 KIFC1 KIRREL3 KITLG KLF13 KLF15 KLF4 KLF7 KLF8 KLHDC4 KLHL14 KLHL4 KLKB1 KLRB1 KPNA2 KRTCAP3 KY KYNU LAIR1 LAPTM4A LAPTM4B LARP7 LARS2 LBX1 LCLAT1 LCOR LCORL LDLRAP1 LEPROTL1 LGALS12 LGALS9B LGALSL LGMN LHX2 LILRA5 LIN54 LIN7A LIN7C LINGO2 LIPH LIX1L LMCD1 LMNB1 LNX1 LONP2 LONRF1 LPAR1 LPCAT3 LPCAT4 LPIN1 LPIN2 LRATD2 LRCH1 LRIG3 LRP8 LRPPRC LRRC23 LRRC37A3 LRRCC1 LRRFIP2 LRRK1 LRRN1 LRRN3 LRRTM4 LSAMP LSMEM1 LTBP4 LUZP2 LY6D LYPLA1 LYZ MACC1 MAD2L1 MAF MAFB MAGI2 MALT1 MAMDC2 MAML2 MAML3 MAN1A1 MAN1C1 MAN2A1 MAN2B2 MANEA MAOA MAP2 MAP3K4 MAP3K7 MAP4K3 MAP7 MAPK10 MAPK6 MAPKAP1 MAPRE1 MAPRE2 MARS2 MARVELD3 MATN1 MATN2 MB21D2 MBD2 MBNL1 MCEE MCL1 MED10 MED15 MEI4 MEIS1 MEIS2 MERTK METTL8 METTL9 MEX3C MFAP3L MFAP5 MFSD1 MGAT1 MGAT4C MKRN1 MLLT10 MLN MMAA MMACHC MMADHC MMD MME MMP2 MMP24 MMUT MN1 MOK MON2 MPHOSPH10 MPHOSPH8 MPV17L MREG MRPL18 MRPL20 MRPS11 MRPS30 MRPS7 MRS2 MSH5 MSH6 MSL2 MSRA MSTO1 MT1H MTF1 MTHFD1L MTMR2 MTMR3 MTMR8 MTR MTRR MTSS1 MUC3A MX1 MXRA5 MYADM MYC MYCT1 MYH15 MYO10 MYO1B MYO1D MYO1E MYO3A MYO3B MYOM1 MYRIP MYSM1 NAA16 NAAA NADSYN1 NAGK NAMPT NANOS1 NAP1L1 NAP1L3 NAT1 NAT2 NAV3 NBAS NBEA NBPF11 NBPF12 NBPF20 NBPF9 NBR1 NCBP2 NCKAP1 NCOA1 NCOA3 NCOA7 NCOR2 NDUFA7 NDUFAB1 NDUFAF7 NDUFV1 NDUFV2 NEBL NECAB1 NEDD4L NEK6 NENF NET1 NETO2 NFE2L3 NFKB2 NFKBIA NFU1 NHS NIN NIT2 NKAIN2 NKAP NKX6-1 NLRP2 NMUR1 NNT NOCT NOL11 NOL6 NONO NOVA1 NOX4 NOX5 NPAS2 NPFFR2 NPIPB3 NPY NR2F1 NR2F2 NR4A2 NRBP2 NRP1 NSMAF NSUN4 NT5C2 NT5C3A NT5E NTF3 NTM NTN4 NTRK2 NUAK1 NUCLEOLIN NUDT12 NUDT15 NUDT4 NUF2 NUMBL NUP155 NUP35 NUP50 NUP85 NUS1 NXPH2 NXT2 OFD1 OGDHL OGFRL1 OIP5 OLFML3 OMA1 OPCML OPN4 OSBPL5 OSTC OSTF1 OTUD1 OXR1 P2RY1 PABPC5 PADI2 PAIP1 PAIP2B PAK1 PAK1IP1 PALLD PALMD PAPPA PAPSS1 PARD3 PARP11 PARP16 PARP4 PARVG PAWR PBK PBX1 PBX3 PBX4 PCCB PCDH11Y PCDH15 PCDH17 PCDH19 PCDH20 PCDH7 PCDH9 PCGF5 PCP4 PCSK5 PCSK9 PDCD6IP PDE10A PDE4B PDE4D PDE5A PDE9A PDGFC PDHB PDK1 PDLIM1 PDLIM5 PDP1 PDP2 PDPN PELI1 PEMT PENK PEX1 PFKFB3 PFKM PFKP PGBD5 PGD PGM1 PGRMC1 PGRMC2 PHACTR1 PHAX PHF3 PHKA1 PHKA2 PHKB PHLPP2 PIK3AP1 PIK3R1 PINK1 PITPNC1 PIWIL4 PKD2 PKDCC PKHD1 PKIA PKP2 PLA2G12A PLA2G4A PLAA PLAAT1 PLAAT4 PLAC8 PLCL1 PLCL2 PLCXD1 PLD1 PLEKHA7 PLOD2 PLP1 PLPP1 PLS3 PLSCR1 PLSCR4 PLXDC2 PLXNA1 PLXNA2 PLXND1 PMM2 PNCK PNISR PNLDC1 PNMA1 PNP PODXL POLD3 POLDIP3 PON1 POU3F1 PPARGC1A PPARGC1B PPFIA1 PPM1B PPM1K PPP1R12C PPP1R15A PPP1R3B PPP1R9A PPP2R1A PPP2R2C PPP2R2D PPP2R3B PPP3CA PPP6R3 PPTC7 PRCP PRDX1 PRDX4 PRDX6 PRG4 PRIMA1 PRKAB2 PRKAR2A PRKCB PRKCQ PRKX PRLR PRMT3 PRNP PRODH PROK2 PROM1 PROS1 PRPS2 PRR16 PRRC2B PRRG1 PRTG PRUNE2 PSD3 PSEN1 PSEN2 PSG9 PSIP1 PSMA1 PSMA6 PSMC4 PSMD12 PSME4 PTAR1 PTBP2 PTCHD1 PTGER4 PTGFRN PTGR3 PTPN13 PTPRD PTPRG PTPRT PTPRU PYGB PYGL QDPR RAB11FIP4 RAB15 RAB17 RAB18 RAB20 RAB2A RAB32 RAB37 RAB38 RAB3B RAB42 RAB7A RABEP1 RAF1 RAI1 RAI14 RALBP1 RALYL RANBP6 RAP1GAP RAP1GDS1 RAP2A RAPGEF1 RAPGEF2 RAPGEF6 RARRES2 RASGEF1A RASL11B RASSF9 RBFOX1 RBL1 RBM25 RBM8A RCBTB1 RCBTB2 REEP1 REEP3 REPS2 REV1 RFTN2 RGMB RGS17 RGS2 RGS5 RGSL1 RHBDF1 RHOBTB2 RHOU RILPL1 RIMKLB RIMS2 RIN2 RIOK2 RIPK2 RIT2 RMDN2 RNASE1 RNASEH2B RND3 RNF125 RNF144A RNF144B RNF187 RNF19A RNF213 RNF217 RNF24 RNGTT ROR2 RORB RPAP3 RPIA RPL22L1 RPL24 RPL39L RPL8 RPRD1A RPRM RPS29 RPS3A RPS6KA4 RPSA RPUSD3 RRAGB RRAGC RRM1 RRM2 RRP12 RSPH3 RSPO3 RSU1 RTP1 RUFY1 RUNX1T1 RYR3 SAFB2 SAMD11 SAMD3 SAMHD1 SASH1 SATB2 SAV1 SAYSD1 SC5D SCARA5 SCCPDH SCD SCG2 SCGB2A1 SCGB3A2 SCHIP1 SCML1 SCN8A SCOC SCP2 SCPEP1 SDC1 SDC2 SDHC SEC11C SEC23A SEC23B SEC23IP SEC61G SEL1L SEMA3A SEMA3D SEMA3E SEMA4A SEMA4F SEMA5A SEMA6A SENP2 SEPHS2 SERHL2 SERINC3 SERINC5 SERP1 SERPINB6 SERPINB8 SERPINB9 SESN3 SESTD1 SETD2 SETMAR SFMBT2 SFPQ SFRP2 SFTPD SGCD SGK1 SGMS1 SH2B2 SH3PXD2A SHANK2 SHISA3 SHOX SHROOM3 SIAH1 SIPA1L1 SIPA1L2 SIPA1L3 SIRPA SKA1 SLAIN2 SLC13A5 SLC16A1 SLC19A3 SLC22A23 SLC24A1 SLC25A16 SLC25A29 SLC25A43 SLC25A44 SLC27A6 SLC2A1 SLC2A8 SLC30A1 SLC35A5 SLC35D4 SLC35F2 SLC35F3 SLC35F6 SLC38A1 SLC38A2 SLC44A1 SLC44A5 SLC47A1 SLC4A7 SLC4A8 SLC52A3 SLC5A9 SLC6A15 SLC6A6 SLC7A11 SLC7A5 SLC8A1 SLC8A3 SLCO4C1 SLIT2 SLITRK2 SLITRK4 SLITRK5 SLITRK6 SLX1B SMAD2 SMARCA1 SMARCA2 SMARCAD1 SMNDC1 SMOC2 SMOX SMPD1 SMPDL3A SMYD3 SNAPC3 SNCAIP SNRK SNRPC SNRPN SNX13 SNX16 SNX19 SNX2 SNX4 SNX6 SNX9 SOCS4 SOCS6 SORBS2 SORL1 SOX2 SOX21 SOX4 SOX5 SOX9 SPAG16 SPATA6 SPATS2L SPCS3 SPHKAP SPON1 SPP1 SPRED2 SPRY1 SPRY2 SPSB2 SPTB SPTBN1 SPTLC1 SPTLC2 SPTLC3 SPTY2D1 SRBD1 SRD5A3 SRSF6 SSBP1 SSBP2 SSTR1 SSU72 ST3GAL1 ST6GAL1 ST6GALNAC2 ST6GALNAC3 ST6GALNAC5 ST8SIA2 ST8SIA4 STAM STARD13 STARD4 STK3 STK31 STK32A STK32B STMN1 STMN2 STOM STT3B STX6 STXBP4 STXBP5 STXBP6 SUCLA2 SUCLG1 SUCLG2 SULF2 SULT1A4 SUSD2 SYT1 SYT14 SYT7 SYTL4 TAF4B TAF9B TAFA1 TASP1 TATDN3 TAX1BP1 TBC1D2 TBC1D23 TBC1D8 TBCD TCEA1 TCEA3 TCEAL2 TCF12 TCF4 TCP11L1 TDRP TECPR2 TENM1 TENT5A TERF1 TFAP2C TFG TFPI TFPI2 TFRC TGFA TGFB2 TGFBR3 THAP3 THAP9 THBS2 THBS4 THOC2 THY1 TIGD4 TIMP3 TLE1 TLE4 TLN2 TLR3 TLR4 TMC7 TMCC1 TMED7 TMEFF2 TMEM131 TMEM132C TMEM132D TMEM135 TMEM150C TMEM154 TMEM158 TMEM160 TMEM164 TMEM181 TMEM182 TMEM183A TMEM185A TMEM200A TMEM38B TMEM41A TMEM41B TMEM42 TMEM51 TMEM61 TMEM64 TMEM87B TMPRSS2 TMSB4X TMTC1 TMTC3 TMX3 TMX4 TNFAIP3 TNFSF11 TNFSF4 TNFSF9 TNIK TNKS TNNT1 TNRC6C TNS1 TNS3 TOE1 TOM1L1 TOMM7 TOP2A TOR1B TP53BP2 TP63 TPRG1 TPST1 TRA2B TRAM1L1 TRH TRIB1 TRIB2 TRIM24 TRIM33 TRIM38 TRIM52 TRIM60 TRIM71 TRIM9 TRIP11 TRIQK TRMT5 TRNAU1AP TRPC4 TRPC6 TRPM2 TRPS1 TSEN15 TSPAN12 TSPAN14 TSPYL5 TSSK3 TTC14 TTC5 TTC8 TTLL7 TUBB2A TUBB2B TUBB4A TULP2 TULP4 TUSC3 TUT7 TWSG1 TXNL1 TXNRD1 TYW1 U2AF1 UBASH3B UBE2E1 UBE2E2 UBE2Q2 UBE2V2 UBP1 UBTD1 UBXN2B UCHL5 UCK2 UFM1 UGCG UGP2 ULK2 ULK4 UMPS UNC13B UNC5CL UNC5D UNC93B1 UPP1 UQCRC2 UQCRFS1 UQCRH UROD USP18 USP25 USP32 USP44 USPL1 UST VAMP7 VANGL1 VASH2 VAV2 VCPKMT VIM VLDLR VOPP1 VPS54 VRK1 VSIG10 VSTM2A WAC WASF3 WASL WDHD1 WDR1 WDR20 WDR25 WDR27 WDR37 WDR4 WDR41 WDR5 WDR7 WDR75 WDSUB1 WIPF3 WLS WNT7A WNT9A WWOX XAF1 XIAP XPC XPNPEP1 XPR1 XRN1 YIPF4 YIPF5 YPEL2 YTHDC1 YWHAZ YY1AP1 ZBED1 ZBED5 ZBTB8B ZC3H12A ZC3H12B ZC3HAV1 ZC4H2 ZDHHC14 ZFAND2A ZFAND3 ZFP14 ZFP28 ZFP30 ZFP62 ZFPM2 ZIC3 ZKSCAN2 ZMYM1 ZMYM3 ZMYM4 ZNF114 ZNF133 ZNF136 ZNF138 ZNF141 ZNF146 ZNF18 ZNF195 ZNF213 ZNF280C ZNF30 ZNF318 ZNF354A ZNF354B ZNF354C ZNF420 ZNF426 ZNF432 ZNF436 ZNF44 ZNF445 ZNF449 ZNF462 ZNF492 ZNF525 ZNF527 ZNF528 ZNF540 ZNF552 ZNF561 ZNF564 ZNF565 ZNF568 ZNF569 ZNF57 ZNF578 ZNF595 ZNF600 ZNF605 ZNF608 ZNF611 ZNF614 ZNF615 ZNF622 ZNF629 ZNF649 ZNF670 ZNF675 ZNF681 ZNF682 ZNF684 ZNF691 ZNF695 ZNF696 ZNF703 ZNF706 ZNF714 ZNF718 ZNF721 ZNF75D ZNF77 ZNF793 ZNF827 ZNF83 ZNF836 ZNF845 ZNF846 ZNF85 ZNF875 ZNF91 ZSWIM5 ZWINT

Column: 438_2022_1954_MOESM9_ESM.xlsx-GSEA-Term_11
Caption: Supplementary Table S5 (XLSX 6805 KB)
Genes (251): AHR AIRE AR ATF1 ATF2 ATF3 BACH1 BCL11A BCL11B BCL3 BCLAF1 BCOR BHLHE40 BMI1 BRCA1 BRF1 BRF2 CBFB CBX3 CCND1 CCNE1 CCNT2 CDKN1B CDKN2AIP CDX2 CEBPA CEBPB CEBPD CEBPZ CHD1 CHD7 CIITA CLOCK CNOT3 CREB1 CREM CTCF CTNNB1 CUX1 DACH1 DLX4 E2F1 E2F2 E2F4 E2F6 EBF1 EED EGR1 ELF1 ELK1 ELK4 EMX2 EP300 EPAS1 ERG ESR1 ESR2 ESRRA ESRRB ETS1 ETS2 EZH2 FLI1 FOS FOXA1 FOXA2 FOXM1 FOXP3 GATA1 GATA3 GATA4 GFI1B GLI1 GLIS2 GTF2B GTF3C2 HCFC1 HDAC2 HDAC8 HEY1 HIF1A HNF1A HNF4A HNF4G HOXD13 HSF1 HTT IKZF1 ILF2 ILF3 IRF1 IRF3 IRF4 IRF6 IRF8 JUN JUNB JUND KAT2A KDM5A KDM5B KDM6A KLF4 KLF5 KLF7 KRT7 LMO2 LMO4 LMX1B LYL1 MAFK MAX MBD4 MEF2A MEF2C MEIS1 MITF MTA3 MTF2 MXI1 MYB MYBL1 MYBL2 MYC MYCN NACC1 NANOG NCOA1 NCOR1 NEUROD1 NFATC1 NFE2 NFE2L2 NFIC NFKB1 NFYA NFYB NOD2 NOTCH1 NR0B1 NR1I2 NR2C2 NR2F2 NR3C1 NR4A1 NR4A2 NRF1 PADI4 PAX3 PAX5 PBX3 PCGF2 PDX1 PHC1 PHF8 PML POLE POLR2A POLR3A POU2F2 POU5F1 PPARD PPARG PPARGC1A PRDM1 PRDM14 RAD21 RARA RARG RCOR1 RCOR2 RCOR3 REST RFX5 RNF2 RUNX1 RUNX3 RXRA SALL1 SALL4 SETDB1 SIN3A SIN3B SIRT3 SIRT6 SIX5 SMAD1 SMAD2 SMAD3 SMAD4 SMARCA4 SMARCB1 SMARCC1 SMARCC2 SMC3 SOX17 SOX2 SP1 SP2 SP3 SPI1 SREBF1 SREBF2 SRF STAT1 STAT2 STAT3 STAT4 STAT5A STAT5B STAT6 SUZ12 TAF1 TAF7 TAL1 TARDBP TBL1XR1 TBP TBX3 TCF12 TCF3 TCF4 TCF7L2 TCOF1 TET1 TFAP2A TFAP2C THAP1 THAP11 TP53 TP63 TRIM28 UBTF UPF1 USF1 USF2 VDR WRNIP1 WT1 XRCC4 YAP1 YY1 ZBTB33 ZBTB7A ZBTB7B ZEB1 ZFP42 ZFPM2 ZNF217 ZNF652 ZZZ3

Column: 438_2022_1954_MOESM9_ESM.xlsx-GSEA-Term_12
Caption: Supplementary Table S5 (XLSX 6805 KB)
Genes (276): AAR2 AATF ABCC8 ABL1 ACTA1 ACTB ACTG1 ADA2 ADH1A AGO1 AGO2 AKT1 ALB ALG1 APC APP AQP9 AR ARF1 ARF6 ARRB1 ARRB2 ATG12 ATM ATN1 ATP6V1B1 ATXN1 BCL2 BEX3 BMS1 BRCA1 BTK CALM1 CALM3 CAMK2A CASP3 CASP8 CAV1 CBL CCDC85B CCT2 CCT3 CCT4 CCT8 CD40LG CDC42 CDH1 CDK1 CDK2 CDK4 CDK5 CEP41 CHD3 CHUK CLPB CLTC COPS5 COPS6 CREB1 CREBBP CRK CSNK1E CSNK2A1 CSNK2A2 CTNNB1 CUL1 DDX19B DLG4 DNAJC2 DNM1 DYNLL1 EEF1A1 EEF1G EGFR EIF1B ENG EP300 EPB41 ERBB2 ESR1 ESR2 EWSR1 FLNA FOS FYN GABARAP GABARAPL1 GABARAPL2 GCN1 GNAI2 GNAI3 GRB2 GRIN1 GRIN2B GSK3B GSTK1 H2AX H3C1 HDAC1 HDAC2 HDAC3 HDAC4 HGS HNRNPA1 HNRNPK HSP90AA1 HSP90AB1 HSPA1A HSPA5 HSPA8 HSPD1 HTT IGF1R IKBKB IKBKE IKBKG IL7R INSR IRS1 ITGB1 JAK1 JAK2 JUN KAT2A KAT5 LCK LSM1 LYN MAP1LC3A MAP1LC3B MAP3K1 MAP3K14 MAP3K3 MAP3K7 MAPK1 MAPK10 MAPK13 MAPK14 MAPK3 MAPK8 MAPK9 MCC MCM2 MDFI MDM2 MED19 MEPCE MTOR MYC NAF1 NCK1 NCOR1 NEDD4 NEDD4L NFKB1 NFKB2 NFKBIA NPM1 NR3C1 NR4A2 PAK1 PARP1 PCNA PDGFRB PEX2 PFDN1 PHLDA3 PIK3CA PIK3R1 PIN1 PLCG1 PLCG2 PLK1 PMP2 POLR2A PPP1CA PPP2CA PPP2R1A PRKAB1 PRKACA PRKACB PRKCA PRKCB PRKCD PRKCE PRKCZ PRKDC PRKG1 PTK2 PTP4A3 PTPN11 PTPN6 PWP2 RAC1 RAF1 RB1 RELA RFC1 RHOA RIF1 RNPS1 RO60 RPA2 RPL27A RPL3 RPL5 RPL7A RPLP0 RPN1 RPS27A RPS3 RPS6KA3 RTN1 RUVBL1 RUVBL2 SACM1L SDHA SEC63 SETDB1 SFN SGK1 SHC1 SIN3A SKP1 SLC2A4 SMAD1 SMAD2 SMAD3 SMAD4 SMAD9 SMARCA4 SMURF1 SMURF2 SNCA SP1 SQSTM1 SRC SRRM2 STAT1 STAT3 SUMO1 SUMO2 SYK TAF1 TAF6 TAF9 TBP TCP1 TGFBR1 TNFRSF1A TNFRSF1B TNIK TOP1 TP53 TRAF2 TRAF3IP2 TRAF6 TRIM21 TUBB UBA1 UBB UBC UBE2I UBQLN4 USP7 VCL VHL VIM XPO1 XRCC6 YWHAB YWHAE YWHAG YWHAH YWHAQ YWHAZ

Column: 438_2022_1954_MOESM9_ESM.xlsx-15viruses-A-CA-04-2009_H1N1
Caption: Supplementary Table S5 (XLSX 6805 KB)
Genes (602): AADAT ABCA1 ACAA1 ACAD9 ACO1 ACSL5 ACTA1 ACYP2 ADAM10 ADAM17 ADAMTS15 ADM ADRA2C ADSS2 AGFG1 AGL AGTPBP1 AHI1 AK2 AKAP7 AKIRIN2 AMOT AMPD3 ANG ANKRD10 ANKRD13A ANLN ANO4 ANP32E ANXA1 APOBEC3F APOBEC3G APOOL ARB2A ARFGEF1 ARL8B ARPC5 ARRB1 ARSD ATF7IP2 ATOSA ATP10A ATP1B1 ATP8B1 ATXN1 BARD1 BCAR3 BCAT1 BCHE BCKDHB BMPR1A BRCA1 BRD3 BTG3 BTN2A1 C1GALT1 C2CD4C CACHD1 CANT1 CAPG CASP10 CASP6 CBX7 CCDC71L CCDC86 CCPG1 CD47 CD81 CDC50B CDCA7 CDH11 CDH2 CDO1 CDR2 CDS1 CDV3 CEP152 CEP63 CEP97 CFL2 CFLAR CHMP3 CHODL CHP1 CHST2 CHST9 CHSY1 CIDEC CLINT1 CLIP1 CLK1 CNOT10 CNP CNTNAP3B COL22A1 COQ2 CPM CPNE8 CPS1 CPSF6 CRLF3 CRPPA CSNK1E CTDSP2 CTNNB1 CTNND2 CTSF CTSO CXXC4 CYB5A CYBRD1 CYP2F1 DDX18 DDX6 DEPTOR DGCR2 DHX15 DMD DNAJB5 DNAJC19 DNAJC3 DNMT3B DSC1 DSEL DSG1 DUSP10 DUSP5 EDIL3 EDN1 EDNRB EEA1 EFNA5 EFR3A EIF3E EIF3K ELL2 ELMOD3 ENSA ENTPD6 EPHA5 ERGIC1 ESD ETV6 FAAH2 FAM174A FAM76B FANCL FAR1 FBN2 FBXO28 FBXO33 FBXO7 FEZ2 FGF10 FGF12 FHIT FLVCR2 FNBP1L FNDC3A FOSL2 FRAT2 FTH1 GALC GALNT2 GALNT7 GAPVD1 GAR1 GBE1 GBP1 GCNT2 GDPD1 GHR GJA1 GLI3 GLIS3 GNB4 GNPDA2 GOLGA4 GOLPH3L GORASP2 GOSR1 GPBP1 GPD2 GPRASP2 GSDMB GSTA3 GSTA4 GSTM3 GULP1 H2BC11 H3-5 HDAC2 HECTD1 HENMT1 HERC6 HHIPL2 HINT1 HIP1 HK2 HMGB1 HMGCS1 HPN HPS3 HS3ST1 HS6ST1 HUS1 ID2 ID4 IDH1 IDH2 IDS IFIT2 IFITM3 IFT70A IGFBP3 IL15 IL6ST INPP5B IP6K2 IPO5 IQGAP2 ITFG1 ITGAV ITM2C ITPKB JAK1 KANSL1 KBTBD2 KCNJ2 KCNK1 KCNK5 KCNS2 KCTD3 KCTD6 KDM1B KDR KIF16B KIF26B KIF5B KIFC1 KITLG KLF4 KRTCAP3 KY KYNU LAPTM4A LAPTM4B LARP7 LCOR LGMN LIN7A LIPH LMCD1 LPAR1 LPIN2 LRATD2 LRRCC1 LRRN1 LRRN3 LSAMP LTBP4 LYPLA1 MACC1 MAF MAGI2 MAMDC2 MAN1A1 MANEA MAP3K4 MAPKAP1 MAPRE1 MAPRE2 MARVELD3 MCL1 MED10 MED15 MEI4 MEIS2 MERTK MFAP3L MMAA MMUT MON2 MPHOSPH10 MPHOSPH8 MREG MSH6 MSL2 MT1H MTF1 MTR MTSS1 MX1 MYADM MYCT1 MYH15 MYO10 MYO1D MYO3B NAA16 NADSYN1 NANOS1 NBEA NCOA3 NCOA7 NCOR2 NDUFA7 NDUFAB1 NDUFV2 NEBL NECAB1 NET1 NFE2L3 NFKB2 NFKBIA NFU1 NIN NMUR1 NNT NONO NOVA1 NOX5 NR4A2 NRP1 NTF3 NTRK2 NUAK1 NUCLEOLIN NUDT12 NUDT4 NUS1 NXT2 OFD1 OIP5 OXR1 PADI2 PAIP1 PAK1IP1 PALMD PARD3 PARP11 PARP16 PARP4 PBX1 PBX3 PCDH15 PCDH17 PCGF5 PDE4B PDHB PDK1 PDP1 PDP2 PDPN PFKFB3 PFKM PGRMC2 PHAX PHF3 PHKA1 PHKB PHLPP2 PIK3AP1 PIK3R1 PKD2 PKHD1 PKIA PKP2 PLAA PLAAT4 PLAC8 PLCL1 PLEKHA7 PLS3 PLSCR1 PLSCR4 PLXDC2 PLXND1 PNCK PNMA1 PODXL POLD3 PPARGC1A PPFIA1 PPM1B PPM1K PPP1R15A PPP1R3B PPP1R9A PPP2R2C PPTC7 PRDX6 PRPS2 PRRC2B PRRG1 PRTG PSEN2 PSIP1 PSMA1 PSMA6 PTBP2 PTGER4 PTGFRN PTPN13 PTPRT RAB11FIP4 RAB15 RAB37 RAB3B RAI1 RALBP1 RANBP6 RAP1GDS1 RAP2A RAPGEF1 RASGEF1A RASSF9 RBFOX1 RBM25 REEP1 REEP3 REPS2 RFTN2 RGMB RGS5 RGSL1 RHOU RILPL1 RIN2 RIPK2 RNF144B RNF19A RNF213 RNF217 RORB RPRM RPS3A RPSA RRAGB RRM1 RRM2 RSPO3 SAMHD1 SASH1 SATB2 SAV1 SCARA5 SCGB3A2 SCML1 SDC2 SEC11C SEL1L SEMA3E SEMA4F SERINC3 SERINC5 SERPINB6 SERPINB8 SERPINB9 SESN3 SESTD1 SFPQ SFRP2 SGK1 SGMS1 SH3PXD2A SHANK2 SIPA1L3 SIRPA SLAIN2 SLC16A1 SLC19A3 SLC24A1 SLC25A29 SLC2A8 SLC44A1 SLC4A7 SLC6A6 SLC7A11 SLCO4C1 SLITRK5 SMAD2 SMARCA2 SMOX SMYD3 SNRPN SNX19 SNX4 SNX6 SNX9 SORBS2 SORL1 SPATS2L SPCS3 SPHKAP SPTLC1 SRSF6 SSBP2 SSTR1 SSU72 ST8SIA2 ST8SIA4 STARD4 STMN1 STMN2 STT3B STXBP4 STXBP5 SUCLA2 SUCLG1 SULF2 SYT1 SYT14 TAFA1 TAX1BP1 TBC1D23 TCF4 TENM1 TENT5A TLE1 TLE4 TLN2 TLR3 TMC7 TMED7 TMEFF2 TMEM154 TMEM158 TMEM181 TMEM41A TMEM42 TMEM64 TMTC1 TMTC3 TMX4 TNFAIP3 TNFSF9 TNKS TNS3 TOM1L1 TOR1B TP53BP2 TRA2B TRIB2 TRIM38 TRIM9 TRIQK TRNAU1AP TRPS1 TSPAN14 TUT7 TXNRD1 U2AF1 UBXN2B UCHL5 UCK2 ULK4 UMPS UQCRFS1 USP18 USP25 USP44 VANGL1 VIM VLDLR VPS54 VSTM2A WAC WDHD1 WDR25 WDR41 WDR5 WDR7 WDR75 WDSUB1 XAF1 XIAP XPNPEP1 XRN1 YWHAZ ZC3H12A ZC3HAV1 ZC4H2 ZFP14 ZFP28 ZFP62 ZMYM1 ZMYM3 ZNF195 ZNF354A ZNF426 ZNF436 ZNF44 ZNF565 ZNF569 ZNF578 ZNF600 ZNF608 ZNF682 ZNF721 ZNF845 ZNF91

Column: 438_2022_1954_MOESM9_ESM.xlsx-15viruses-A-Netherlands-602-2009_H1N1
Caption: Supplementary Table S5 (XLSX 6805 KB)
Genes (87): AGTPBP1 ANPEP ANXA1 ATG10 ATOSA ATP12A ATXN3 BCAT1 BCKDHB CA8 CAPN12 CASK CBR4 CCND2 CCPG1 CDS1 CHMP3 COL4A6 DAGLA DENND4A EDIL3 EFNA5 F11R FAM107A FANCL FARP1 FBXO15 GDPD1 GHR GLIS3 GOLPH3L GRM7 HCN1 HS6ST1 IFT172 IFT70A INPP5B ITGAV ITPKB JAZF1 KDR KLF8 LMCD1 MACC1 MAPRE2 MFAP3L MYRIP NBEA NECAB1 NNT NTN4 PADI2 PBX1 PDE4B PFKM PHKB PINK1 PLD1 PLEKHA7 PPM1B PSD3 PYGL RASGEF1A RASSF9 RNF187 ROR2 SEMA3D SERINC5 SESN3 SH3PXD2A SHROOM3 SIPA1L3 SLC44A5 SMARCA2 SMOC2 SOCS6 SORL1 SSTR1 STMN1 TIGD4 TMEM61 TRIM9 TRPS1 WDR25 ZC4H2 ZNF138 ZNF445

Column: 438_2022_1954_MOESM9_ESM.xlsx-15viruses-A-Vietnam-1203-2004_H5N1
Caption: Supplementary Table S5 (XLSX 6805 KB)
Genes (674): AADAT ABHD4 ABI1 ACAA1 ACAD9 ACO1 ACSL4 ACSL5 ACTR3 ACTRT1 ACYP2 AFG2A AGA AGL AGTR1 AHCTF1 AIG1 AKAP1 ALKBH1 AMOT AMPD3 AMZ2 ANKRD13A ANO4 ANXA3 AP3B2 APC APOB APOOL AQP4 AQP7 ARB2A ARFGAP3 ARHGEF10 ARHGEF37 ARID1B ARL4A ARL8B ARPC3 ARRDC3 ARRDC4 ART5 ARV1 ASRGL1 ATF7IP2 ATG10 ATOSA ATP11C ATP1B1 ATP2C2 ATXN7L3B AZIN1 BACH1 BASP1 BCAT1 BDNF BPNT2 BRCA1 BTG3 BTN2A1 C1GALT1 CA8 CABLES1 CACHD1 CACNA1B CAD CADPS2 CAMK1G CAMK2D CANT1 CAPN13 CASK CASP10 CASP6 CBLB CBR4 CCDC90B CCND2 CCNY CCPG1 CD47 CD81 CD83 CDC42SE2 CDCA7 CDH10 CDH2 CDH4 CDH6 CDH7 CDKL3 CDR2 CDS1 CDV3 CELF4 CENPW CEP63 CEP78 CERT1 CHAC2 CHMP3 CHODL CHST9 CLDN10 CLINT1 CLIP1 CLK1 CLXN CNGA3 CNOT10 CNOT6 CNP CNTNAP3 CNTNAP3B COG2 COL14A1 COQ2 CPNE4 CPNE8 CRIM1 CSTF2T CTDSP2 CTNNA1 CTNNB1 CTNND2 CTSO CUL1 CXADR CXXC4 CYBRD1 CYP1B1 CYP2F1 DAB2 DAB2IP DAXX DCTD DDX18 DDX53 DENND1B DENND4A DENR DET1 DGCR2 DHCR24 DHCR7 DHX15 DIAPH2 DKK1 DKK2 DLGAP1 DLX2 DNAJC11 DNAJC15 DNAJC19 DNAJC3 DPPA4 DSC1 DSCAM DSG1 DUSP10 DYNC2H1 EDIL3 EDN1 EDN3 EDNRB EEA1 EFEMP1 EFNA5 EIF3E EIF4A3 EIF4EBP1 ELL2 EMP1 ENPEP ENSA ENTPD6 ENTREP2 EOMES EPHA4 EPHA5 EPPK1 ERBB4 ERVMER34-1 ETS1 F3 FANCL FAR2 FARP1 FBL FBXL7 FBXO28 FBXO33 FERMT2 FEZ2 FGF12 FH FHIT FLVCR1 FOSL2 FOXA1 FOXD1 FOXK1 FOXP1 GADD45G GALNT14 GAPVD1 GBE1 GBP1 GBP7 GCNT2 GFPT2 GGT5 GHITM GJA1 GLIS3 GNB4 GOLGA4 GOLPH3L GOSR1 GPD1L GPD2 GPM6B GPRASP3 GPRC5B GRB10 GRID2 GRM4 GRM7 GSTA4 HECTD1 HECW1 HERC6 HGSNAT HIP1 HIVEP2 HK2 HLA-DQA1 HMGXB4 HNMT HPDL HPS3 HS3ST1 HSBP1L1 HYAL4 HYCC1 ID2 IDH2 IFIT2 IFITM3 IFT70A IGFBP3 IL15 IL1RAPL1 IL33 IL6 IL9R INO80 INPP5B INSIG2 INVS IQGAP2 IRAK3 ITFG1 ITGA6 ITGAV JAZF1 KBTBD2 KBTBD6 KCND2 KCNIP4 KCNK5 KCNMA1 KCNT2 KCTD3 KCTD7 KDR KHDRBS3 KIF5B KIF9 KIFC1 KIRREL3 KITLG KLF15 KLF7 KLF8 KLHL14 KLHL4 KRTCAP3 KYNU LAIR1 LARS2 LCOR LDLRAP1 LEPROTL1 LGALS9B LGALSL LGMN LHX2 LINGO2 LMNB1 LNX1 LONP2 LPAR1 LPIN2 LRCH1 LRPPRC LRRFIP2 LRRN3 LUZP2 LYPLA1 MACC1 MAD2L1 MAN2A1 MAOA MAP3K4 MAP3K7 MAP4K3 MAPKAP1 MAPRE1 MARS2 MARVELD3 MATN2 MCL1 MED15 MEI4 MEIS2 METTL9 MFAP3L MFSD1 MGAT4C MMAA MMADHC MMP2 MMP24 MMUT MPHOSPH10 MPHOSPH8 MRPS11 MRPS30 MRPS7 MSRA MTF1 MTMR2 MTMR3 MTMR8 MTR MYC MYCT1 MYO3A NAAA NAMPT NAP1L1 NAP1L3 NAT1 NAV3 NBEA NBR1 NCOA7 NDUFAB1 NDUFAF7 NEK6 NFKBIA NFU1 NKAIN2 NONO NR2F2 NRBP2 NRP1 NSMAF NSUN4 NT5C3A NTM NTN4 NTRK2 NUAK1 NUCLEOLIN NUDT12 NUDT4 NUMBL NUP155 NUP35 NUP85 OFD1 OGDHL OPCML OPN4 OSBPL5 OSTC OTUD1 PABPC5 PADI2 PAIP2B PALMD PARD3 PARP11 PARP4 PAWR PBX1 PCCB PCDH15 PCDH17 PCDH19 PCDH7 PCDH9 PCGF5 PCSK5 PCSK9 PDCD6IP PDE4B PDPN PFKFB3 PFKM PFKP PGRMC1 PGRMC2 PHACTR1 PHKA2 PHKB PIK3R1 PIWIL4 PKD2 PKHD1 PKIA PLA2G4A PLAAT1 PLAC8 PLCXD1 PLD1 PLEKHA7 PLOD2 PLP1 PLSCR1 PLXND1 PMM2 PNP POLD3 PPARGC1B PPM1B PPM1K PPP1R12C PPP1R3B PPP1R9A PPP2R2D PPP3CA PPP6R3 PRCP PRIMA1 PRKAR2A PRKX PRNP PROK2 PROM1 PROS1 PRRC2B PRRG1 PRTG PSD3 PSIP1 PSMA6 PTGER4 PTGR3 PTPN13 PTPRG PTPRU PYGB PYGL QDPR RAB11FIP4 RAB20 RAB32 RAB3B RAB7A RABEP1 RANBP6 RAP1GAP RAPGEF2 RASL11B RASSF9 RBL1 RBM8A REEP3 REV1 RGS17 RGS2 RGS5 RHOBTB2 RIMKLB RIN2 RIPK2 RIT2 RNF144A RNF19A RNF213 RNF217 RNGTT RORB RPL39L RRM1 RSPH3 RSPO3 RSU1 SAMD11 SAMD3 SAMHD1 SASH1 SATB2 SCCPDH SCG2 SCHIP1 SCN8A SCP2 SDC1 SEC23A SEC23B SEL1L SEMA6A SERINC5 SERP1 SERPINB9 SETD2 SFMBT2 SIPA1L1 SLAIN2 SLC13A5 SLC24A1 SLC25A16 SLC25A43 SLC27A6 SLC2A1 SLC30A1 SLC35D4 SLC35F3 SLC38A1 SLC44A1 SLC44A5 SLC52A3 SLC5A9 SLC6A6 SLC7A11 SLC8A1 SLC8A3 SLITRK2 SMARCA1 SMARCA2 SMYD3 SNAPC3 SNRK SNRPN SNX13 SNX16 SNX9 SOCS6 SORBS2 SORL1 SOX4 SOX9 SPATS2L SPCS3 SPRED2 SPTY2D1 SSBP2 SSTR1 SSU72 ST3GAL1 ST6GALNAC2 ST6GALNAC5 ST8SIA4 STARD13 STARD4 STK3 STK31 STK32A STMN1 STMN2 STX6 SUCLA2 SUCLG2 SYT14 SYTL4 TAF4B TASP1 TAX1BP1 TCF4 TERF1 TFAP2C TFG TLE4 TLN2 TLR3 TMCC1 TMEFF2 TMEM135 TMEM158 TMEM183A TMEM41B TMEM51 TMEM64 TMEM87B TMTC1 TMTC3 TMX3 TMX4 TNIK TNS3 TOE1 TOM1L1 TP53BP2 TRAM1L1 TRIB2 TRIM24 TRIP11 TRMT5 TRNAU1AP TRPC4 TRPM2 TSPAN12 TSPAN14 TSSK3 TTC14 TUBB2A TULP2 TULP4 TUSC3 TUT7 TXNL1 UBE2E1 UCHL5 UPP1 UQCRC2 UQCRFS1 UROD USP18 USP25 USPL1 VANGL1 VASH2 VPS54 VRK1 VSTM2A WAC WDHD1 WDR1 WDR27 WDR37 WDR75 WDSUB1 WLS WWOX XAF1 XPR1 XRN1 YIPF5 ZC3HAV1 ZFAND3 ZFPM2 ZIC3 ZMYM3 ZMYM4 ZNF18 ZNF30 ZNF318 ZNF420 ZNF426 ZNF527 ZNF561 ZNF565 ZNF608 ZNF615 ZNF622 ZNF629 ZNF691 ZNF706 ZNF846 ZNF875

Column: 438_2022_1954_MOESM9_ESM.xlsx-15viruses-Dhori_Virus
Caption: Supplementary Table S5 (XLSX 6805 KB)
Genes (48): ALG13 ARRDC3 CASP10 CCDC90B CD47 CD83 CHSY1 COL12A1 EPHA7 FA2H GREM2 HERC6 HK2 IFIT2 IFITM3 IL15 MB21D2 MMAA MT1H MYC NAMPT NCOA7 NFKB2 NTM NXT2 PCGF5 PIK3AP1 PLAC8 PNISR PPP6R3 RCBTB1 RND3 RNF213 SAMHD1 SEMA4F SERP1 SERPINB9 SIPA1L2 SNRK STARD4 TENT5A TFG TLR3 TOR1B USP25 USP32 XRN1 ZC3HAV1

Column: 438_2022_1954_MOESM9_ESM.xlsx-15viruses-Ebolavirus_EBOV
Caption: Supplementary Table S5 (XLSX 6805 KB)
Genes (82): ADRA2B AGTPBP1 AKAP7 ALPG AQP4 AUTS2 AXIN2 BACE2 BDNF CA8 CADM1 CD81 CDH10 CHST9 CHSY3 COL12A1 CPEB1 CRPPA CSMD3 CXADR CXXC4 DEPTOR DPP10 DPPA2 EDIL3 ENTREP1 EPHA7 FBXL7 FGF12 FRAT2 GJA5 GRM7 HIF3A HPGD HYAL4 KCND2 KCTD3 KY LNX1 MB21D2 MLLT10 MYCT1 NECAB1 NKX6-1 NMUR1 NR2F2 NTM PARD3 PHF3 PLEKHA7 PNCK PRLR PSEN2 RAB17 RBFOX1 RGS5 RORB RPS29 RSPO3 SCGB3A2 SCN8A SDC2 SEMA5A SERINC3 SHISA3 SLC16A1 SLITRK6 SOX21 SOX4 STMN2 STXBP6 TENM1 TGFA TGFB2 TGFBR3 TIMP3 TMTC1 TPRG1 TRIM71 UBP1 USP32 WAC

Column: 438_2022_1954_MOESM9_ESM.xlsx-15viruses-Enterovirus
Caption: Supplementary Table S5 (XLSX 6805 KB)
Genes (48): ADSS2 ANLN ANP32E ARL4C ARPC5 ATXN7L3B BCAT1 BCHE CCND2 CFL2 CPSF6 DENR DHX15 ENOPH1 GABRB3 ITGA6 LAPTM4B LRP8 MAP3K7 MMADHC OSTC PALLD PDGFC PGD PPP3CA PRPS2 PTPRD RASSF9 RBM25 RRAGB RRM1 SDC1 SEC23IP SENP2 SNRPN SNX9 TFRC TNKS TOP2A TRA2B TSEN15 TUBB2A UNC13B UQCRC2 WASL YWHAZ ZFP62 ZMYM4

Column: 438_2022_1954_MOESM9_ESM.xlsx-15viruses-HCV_JFH1
Caption: Supplementary Table S5 (XLSX 6805 KB)
Genes (127): ADAM17 AHI1 AKAP10 ARFGEF1 ARHGEF26 ATF7IP2 ATG10 ATL2 ATP11B AUTS2 BBX BCL11A BHLHE40 BTN2A1 CASP8 CCND2 CCNG1 CCPG1 CDV3 CEP63 CMTM6 CNIH4 CNST COX6C CUL1 DENND4A DET1 DHX15 DNAJC15 DPP10 DUSP10 ELF2 ENPEP ENPP1 EOMES ETV6 FHIT FNDC3A FOSL2 FOXP1 FRAT2 GRB10 HIVEP2 HMGCS1 HUS1 ID4 IGFBP3 IRF2BP2 JAK1 KBTBD2 KCNT2 KDM1B KDM3A KLF4 KLRB1 LMCD1 LONRF1 LPIN1 LRPPRC MAPK6 MCEE MSH5 MYC MYRIP NAMPT NBAS NDUFAB1 NFKBIA NPFFR2 NUCLEOLIN NUDT12 NUP50 OSTF1 PAK1 PAPPA PARD3 PDCD6IP PDE4D PFKFB3 PGBD5 PHLPP2 PLSCR4 PON1 PPARGC1A PPP1R15A PTAR1 RAB32 RABEP1 RAI14 RAPGEF1 RFTN2 RHOU RIMKLB RNASEH2B RNF19A RRAGC RUFY1 SAMD11 SEC61G SGK1 SLC44A1 SMAD2 SMOX TERF1 TGFB2 THAP9 TNS3 TOMM7 TPST1 TRIB1 TUT7 TYW1 USP32 VIM VLDLR WAC WDR75 XRN1 YY1AP1 ZFAND2A ZFAND3 ZNF114 ZNF133 ZNF426 ZNF622 ZNF684 ZNF827

Column: 438_2022_1954_MOESM9_ESM.xlsx-15viruses-HEV
Caption: Supplementary Table S5 (XLSX 6805 KB)
Genes (43): ABHD12B AICDA ARHGEF5 ARPC2 ATF7IP BCL11A BNC2 CCND2 CEP78 CLXN CNOT10 CYP2E1 DAP FEZ2 GJA10 GORASP2 HERC6 HGSNAT IRF8 JARID2 KLF8 MGAT4C MUC3A MYRIP NIN NUP50 PALMD PCDH11Y PDGFC PTGFRN REPS2 RORB SLIT2 SPTLC3 STX6 THBS2 TLN2 TMTC1 TNS1 TRIM60 USP18 ZNF18 ZNF875
